Gene lists read by software from the paper's tables and supplementary files (Rummagene). Names were converted to human gene symbols, whatever the organism studied; row order is not kept.

Genes (12): TWIST1, SNAI2, VIM, ACTB, MMP9, CDH2, MMP3, CDH1, SNAI1, MMP13, SPARC, MMP2
Column: ott-13-11549.nxml--Primer_Name
Caption: downstream primers were designed and synthesized by TaKaRa. The primer sequences are shown in **Table 1**  The Sequence of Primer in RT-qPCRSPARCCDH1CDH2VIMSNAILSLUGTWISTACTBTGF-βMMP2MMP9MMP3MMP13

Paper: PMC7667597
